Source: Rummagene, which extracts columns of genes from supplementary tables. Genes are given as human symbols even where the study used another organism, and not in the table's order.

Genes (18): RAMP1, LIME1, TENT5C, VGF, AKR1B1, LOX, ATP1A1, GDF15, CA2, STMN3, SERPINE2, GSTA1, PFKFB4, HP, SLC5A3, CLTRN, KANK4, NREP
Column: oncotarget-06-28183.nxml--Gene_symbol
Caption: To understand the mechanisms associated with ATP**1**  Top down-regulated and up-regulated genes in HepG2 cells after ATP1A1 downregulation by PCR validationPFKFB4ATP1A1HPSTMN3LOXLIME1KANK4VGFNREPRAMP1GDF15TMEM27FAM46CSLC5A3GSTA1AKR1B1SERPINE2C9ORF152CA2

Paper: PMC4695053
